Paper: PMC8188119
Gene lists read by software from the paper's tables and supplementary files (Rummagene). Names were converted to human gene symbols, whatever the organism studied; row order is not kept.

Column: mmc1.docx-1-Antigen
Caption: Supplementary data 1
Genes (21): CCL2 CD14 CD19 CD24 CD27 CD38 CD4 CD7 CD8A DNA2 IL10 IL17A IL2 IL23A IL3RA IL6 ITGA2B ITGAX NCAM1 PTPRC THBD
